Gene lists read by software from the paper's tables and supplementary files (Rummagene). Names were converted to human gene symbols, whatever the organism studied; row order is not kept.

Genes (11): F7, F9, MAMLD1, F2, F3, ATP5PF, F10, F12, F5, F8, F11
Column: mmc1.docx-1-N; mmc1.docx-2-N; mmc1.docx-3-N; mmc1.docx-4-N; mmc1.docx-5-N; and 4 more

Paper: PMC8616736
